Paper: PMC3564263 (part 4 of 5)
Gene lists read by software from the paper's tables and supplementary files (Rummagene). Names were converted to human gene symbols, whatever the organism studied; row order is not kept.

Column: msb201265-s16.xlsx-S13_Oct4Up_Combined2_rmEmpty-ATF7IP
Caption: Supplementary File S15
Genes (113): ADAMTS19, AEBP2, ARFIP1, ARHGAP26, ARHGDIA, ARID4A, ASF1B, BAMBI, BMI1, BNIP2, CALM1, CD164, CD24, CD2BP2, CDC27, CDH2, CDK9, CENPC, CHSY1, CITED2, CTTNBP2NL, DCC, DENND2C, DUSP7, ELAVL2, ENC1, EPC1, ERN1, FADS2, FGF1, FIP1L1, FMR1, FRAT2, FXR2, FZD5, FZD7, GLIS3, GNAI1, GPT2, H2AJ, HEXIM1, HIC2, HIRA, HS6ST2, HSD17B11, HSD17B12, ICMT, IGFBP3, INSIG1, JAK2, LENG1, LENG8, LIMA1, LRBA, MAPKBP1, MEIS2, MEPCE, MLLT10, MLLT3, MYCN, MYH9, MYO10, NCOA2, NDRG4, NEFL, NEUROG2, NFAT5, NFE2L2, NFIX, NPR3, NR2F2, NR6A1, NRARP, OGA, PBX3, PCDH8, PDCL, PHF20, PHF21A, PIK3R1, PKD2, PLEKHA3, PPP4R3A, PTGER3, RAB27A, RAI14, RFX2, ROBO1, SCAMP1, SESN1, SESN2, SESN3, SETD5, SKP2, SLC20A2, SLC25A33, SLC43A2, SNX11, SOX11, SPOP, SPRY4, TACR3, TCF15, TCF20, TGIF1, THAP11, TNFRSF19, TNPO3, TRIM25, VGF, ZFP36L1, ZFP36L2, ZIC2

Column: msb201265-s16.xlsx-S13_Sall4Down_Combined2_rmEmpty-STK16
Caption: Supplementary File S15
Genes (64): ARVCF, CCN2, CORO1C, CXADR, CYP20A1, DAB2, DNMT3B, EEF1B2, EHD1, EXTL3, FBXL20, FUBP3, GJA1, GOLPH3L, HAPLN4, HDGFL2, HK2, IDS, INSIG2, JADE1, JAKMIP1, JARID2, KDELR2, LATS2, LDB1, MCM10, MRTFA, MSH2, MTF2, NDUFA3, OVOL1, PARP1, PDGFA, PEF1, PLAC9, POLD3, PORCN, POU5F1, PPIB, PTPN13, R3HDM2, RACGAP1, RAN, RBM14, RCC2, RREB1, RSF1, SATB1, SDHC, SFRP1, SLC25A36, SLC44A1, SLC6A6, SNX30, TAF1C, TEAD4, TLCD4, TLN1, TOP1, TPD52, TRIM8, VDAC1, WIPI2, ZNF106

Column: msb201265-s16.xlsx-S13_Sall4Up_Combined2_rmEmpty-HSPA2
Caption: Supplementary File S15
Genes (79): ABL2, AHCTF1, ANKRD13C, ANKRD54, ARF6, ARID2, CCNI, CDC37L1, CDC42SE2, CLCN3, CPSF6, CRK, CTSA, CTTNBP2NL, DDIT4L, DR1, DYRK3, EBAG9, EIF4E3, ELAVL2, EXTL3, FEM1B, FGF4, FOXO1, FRAT2, FRS2, FUNDC1, FZD7, GCNT2, GIT2, GLIS3, GNG12, GRINA, GTF2I, HIC1, IGF2BP3, KLF17, KLHL8, KPNA6, LDHB, LRBA, MACROD2, MAMDC2, MFAP3, NEO1, NFE2L2, NPEPPS, NR2F2, NR6A1, PACSIN2, PARD3, PDK1, PHC2, PIGU, PIK3R3, PPP3CB, PRMT2, RABGEF1, RAPGEF5, RHOBTB2, RHOV, RNF103, RNF19A, RREB1, RWDD2A, RYK, SESN2, SESN3, SH3KBP1, SLC37A3, SP3, TCL1A, TESK2, TFDP2, TMEM164, UBE2A, USP29, ZFP36L2, ZMYND11

Column: msb201265-s16.xlsx-S13_NanogDown_Combined2_rmEmpty-RAD23B
Caption: Supplementary File S15
Genes (40): ACP3, ALG13, ARHGAP12, ASCC2, CDYL2, CHM, CNN3, CNOT6, DNMT3A, DNMT3B, ENAH, GIT2, GNAS, GSK3B, GSPT1, GTF2E1, HSPA4, LETMD1, MLLT10, MOB4, MYO1B, NEDD4L, POU2F3, PTPN2, RAN, RANBP2, RAP1A, RBM39, SATB1, SEMA4B, SF3B1, SLC1A1, SLC6A6, SP1, STAG1, STK38, SYNCRIP, TMEM106B, UBE2E3, WWTR1

Column: msb201265-s16.xlsx-S13_NanogUp_Combined2_rmEmpty-PMAIP1
Caption: Supplementary File S15
Genes (49): ARID5B, ARRDC2, ATP1B1, B4GALT5, CDH2, CDK9, CDKL4, CHKA, DST, DYRK2, EFNB1, EHBP1, EIF4E3, ELAVL2, ELMO1, EN2, EPHB3, FZD5, FZD7, GADD45A, GDAP1, GNAI1, GSPT2, HM13, HS6ST2, ID2, IGFBP3, INA, INSM1, LHX2, LRRC2, MAMDC2, MLLT3, MYBL1, NABP1, NCOA2, NR6A1, PDK1, PPP1R16B, PPP2R5C, RASGEF1B, RASL11B, SBK1, SH3RF1, SPRY4, STIM1, TACR3, TRIM44, ZNF260

Column: msb201265-s9.xls-Down-regulated-4933426M11RIK
Caption: Supplementary File S8
Genes (77): ANAPC10, AQP3, BANF1, BARD1, BRWD1, CDK12, CDX2, CERS6, CLCN6, CLDN4, CNOT2, CSDE1, CSNK1E, DDX49, DPM1, DUSP12, DUSP6, EIF4B, EIF4E2, ENPP3, FBXO15, FGFR2, FOXRED2, GJA1, GK5, H1-2, IGF2BP1, IL17RD, IQGAP1, IQGAP3, JARID2, KLF2, KPNB1, LATS2, LRPAP1, MAGI1, MTF2, MTSS1, NCOA3, NEDD4L, NUFIP2, PARD3, PIM1, PKNOX1, PLEKHG2, POU5F1, PTDSS2, RARG, RBM14, RTEL1, SATB1, SEMA4B, SEPTIN8, SET, SLC12A2, SMARCD1, SNURF, SPRED1, SS18, STAG1, TBC1D9, TBX3, TCF3, TEX264, THEM4, THRA, TLE4, TMEM39A, TP53, TRIM8, TTC14, UBE2H, USP48, VDAC1, ZBTB40, ZMIZ1, ZNF568

Column: msb201265-s9.xls-Up-regulated-ADAMTSL1
Caption: Supplementary File S8
Genes (33): ANKRD6, ARHGEF3, ATF7IP, CD24, CDK5R2, DENND2C, DIDO1, FZD7, FZD8, GADD45G, GCLC, GLIS3, GPT2, HS6ST2, KIFC1, LEF1, MAGI1, MYO10, NR6A1, NRARP, PLSCR1, PREP, PRICKLE1, PTDSS2, SESN1, SKAP2, SLC25A33, TMEM63A, TNFRSF19, UNC5B, WWC2, ZFP57, ZMIZ1

Column: msb201265-s14.xls-Oct4_Down-BUB1B
Caption: Supplementary File S13
Genes (208): AAK1, ACBD4, ACP3, ACSL3, ACTB, ACTN1, ACTR2, ADCK1, AEBP2, ALG8, ALS2, ARF1, ARID1A, ARVCF, ASH2L, ATG4D, BCAP29, BCAS3, BFAR, BIRC6, BRWD1, BTRC, BUB3, CAPZA2, CAPZB, CBX3, CCNC, CCND3, CDC14B, CDK12, CDS1, CDX2, CERS6, CFL1, CLASP1, CLDN4, CNOT2, CNOT9, COPS7A, CREB3, CSDE1, CYB5R1, DDX49, DEDD, DGAT2, DHDDS, DNAJC2, DPM1, DUSP6, DYNC1LI2, EDC4, EEF1B2, EIF4A1, EIF4B, EIF4E2, EIF4G1, ELOA, ENAH, ETF1, FANCL, FARSA, FGFR1, FGFR2, FKBP8, FKBP9, FOXN2, G3BP1, GAB1, GABARAPL2, GATA6, GATAD2A, GIPC1, GJA1, GMEB1, GOT2, GTSE1, H1-2, H1-4, HADHB, HDGF, HDLBP, HIRA, HMGA2, HMGB1, HNRNPA2B1, HOMER3, IGF2BP1, IQGAP1, IQGAP3, JARID2, JTB, KLF2, KLF5, KLF9, KPNB1, LACTB2, LATS2, LDLR, LIG3, LNPEP, MAP2K7, MAP3K7, MAP4K4, MED17, MREG, MRPL30, MRPL44, MTF2, MTHFS, MTSS1, MYEF2, MYH9, MYL6, NCOA3, NDUFS4, NEDD4L, NFATC2IP, NOLC1, NUFIP2, NUP58, OGA, OTUD4, PAK4, PARD3, PCBP1, PIGB, PIM1, PIP4P1, PKNOX1, PLAA, POLR1H, POU5F1, PPM1A, PPP1CC, PPT2, PREPL, PRRC2A, PUM1, PYCR2, RAB29, RAD23A, RARG, RBM14, RBPMS, RCC2, RFX1, RNF138, RNF216, RPS24, RPS6KB1, SEMA4B, SEPHS1, SET, SETD5, SLC12A2, SLC7A6, SMAP1, SMARCAD1, SMARCD1, SMG7, SNURF, SPCS3, SPRED1, SPSB4, SS18, STAG1, TBX20, TCF3, TEAD1, TEX264, TFRC, THEM4, THRA, TLE3, TLE4, TLNRD1, TMEM106B, TMEM38B, TNPO2, TNRC6A, TP53, TPD52, TRIB1, TRIM24, TRIM8, TRIP12, TRMT10A, TSPAN14, TTC14, UBE2D3, UBE2H, UFM1, ULK1, URM1, USP1, USP48, USP7, VDAC1, VPS11, VRK1, XPOT, YWHAG, YWHAZ, ZBTB40, ZDHHC6, ZFP91, ZFPL1, ZNF106

Column: msb201265-s14.xls-Oct4_Up-QDPR
Caption: Supplementary File S13
Genes (146): ACBD5, ACOT7, ADAMTS19, AEBP2, APBB2, ARFIP1, ARHGAP26, ARHGDIA, ARID4A, ASF1B, ATF7IP, BAMBI, BMI1, BNIP2, CALM1, CALM3, CASP3, CCND3, CD164, CD24, CD2BP2, CDC27, CDH2, CDK9, CDYL, CENPC, CEP95, CHSY1, CITED2, CLSPN, CLTB, CTTNBP2NL, DCC, DENND2C, DHX9, DUSP7, ELAVL2, ENC1, EPC1, ERN1, FADS2, FGF1, FIP1L1, FMR1, FRAT2, FXR2, FZD5, FZD7, GINS3, GLIS3, GNAI1, GPT2, H2AJ, H2BC21, HEXIM1, HIC2, HIRA, HS6ST2, HSD17B11, HSD17B12, ICMT, IGFBP3, INSIG1, JAK2, KCNN2, LEF1, LENG1, LENG8, LIMA1, LRBA, LRIG1, MAPKBP1, MCC, MEIS2, MEPCE, MLLT10, MLLT3, MND1, MYCN, MYH9, MYO10, NCOA2, NDRG4, NEFL, NEUROG2, NFAT5, NFE2L2, NFIX, NPR3, NR2F2, NR4A2, NR6A1, NRARP, OGA, PBX3, PCDH8, PDCL, PEG3, PHF20, PHF21A, PIK3CD, PIK3R1, PKD2, PLAGL1, PLEKHA3, PLEKHA7, PPP4R3A, PREP, PRKN, PTGER3, RAB27A, RAI14, RFX2, ROBO1, SCAMP1, SESN1, SESN2, SESN3, SETD5, SKP2, SLC20A2, SLC25A33, SLC39A6, SLC43A2, SNX11, SOX11, SPOP, SPRY4, STMN1, TACR3, TCF15, TCF20, TERF2IP, TGIF1, THAP11, TNFRSF19, TNPO3, TOB2, TRIM25, TUFM, UBE2W, USPL1, VGF, ZFP36L1, ZFP36L2, ZIC2

Column: msb201265-s14.xls-Sall4_Down-BC033915
Caption: Supplementary File S13
Genes (88): AMOTL2, ANAPC11, AP3M1, ARVCF, ATG4C, ATN1, CCN2, CLDN4, CORO1C, CTBP1, CUTA, CXADR, CYP20A1, DAB2, DDAH1, DNMT3B, ECT2, EEF1B2, EHD1, EXTL3, FBXL20, FUBP3, GJA1, GOLPH3L, GPD2, HAPLN4, HDGFL2, HK2, IDS, INSIG2, JADE1, JAKMIP1, JARID2, KDELR2, KLF5, LATS2, LDB1, MCM10, MRPS6, MRTFA, MSH2, MTF2, NDUFA3, NOS1, OVOL1, PARP1, PCNT, PCP2, PDGFA, PEF1, PERP, PLAC9, POLD3, PORCN, POU5F1, PPIB, PTPN13, R3HDM2, RACGAP1, RAN, RBM14, RCC2, RREB1, RSF1, SATB1, SDHC, SERINC1, SFRP1, SLC25A36, SLC35A2, SLC44A1, SLC6A6, SNURF, SNX30, STK16, TAF1C, TEAD4, TLCD4, TLN1, TMEM38B, TOP1, TPD52, TRIM8, UNKL, VDAC1, WIPI1, WIPI2, ZNF106

Column: msb201265-s14.xls-Sall4_Up-HSPA2
Caption: Supplementary File S13
Genes (93): ABL2, AHCTF1, ANGEL2, ANKRD13C, ANKRD54, ARF6, ARID2, AUTS2, CAPN7, CCNI, CDC37L1, CDC42SE2, CLCN3, CPSF6, CRK, CTSA, CTTNBP2NL, DDIT4L, DR1, DYRK3, EBAG9, EIF4E3, ELAVL2, EXTL3, FCHSD2, FEM1B, FGF4, FOXO1, FRAT2, FRS2, FUNDC1, FZD7, GCNT2, GIT2, GLCCI1, GLIS3, GNG12, GRINA, GTF2I, HIC1, IGF2BP3, KLF17, KLHL8, KPNA6, LDHB, LRBA, MACROD2, MAMDC2, MFAP3, MTMR3, NEO1, NFE2L2, NPEPPS, NR2F2, NR6A1, PACSIN2, PARD3, PDGFRL, PDK1, PHC2, PIGU, PIK3R3, PPP3CB, PRMT2, RABGEF1, RAPGEF5, RDX, RHOBTB2, RHOV, RIPK4, RNF103, RNF19A, RREB1, RWDD2A, RYK, SAP30, SESN2, SESN3, SH3KBP1, SLC37A3, SMCR8, SNX13, SP3, TCL1A, TESK2, TFDP2, TMEM164, TMIGD1, UBE2A, USP29, ZDHHC24, ZFP36L2, ZMYND11

Column: msb201265-s14.xls-Nanog_Down-RAD23B
Caption: Supplementary File S13
Genes (54): ACP3, ALG13, ARHGAP12, ASCC2, CDYL2, CHM, CNN3, CNOT6, DNMT3A, DNMT3B, ENAH, FGFR2, GIT2, GLG1, GNAS, GPD2, GSK3B, GSPT1, GTF2E1, HSPA4, HSPA8, LETMD1, MBNL2, MLLT10, MOB4, MTSS1, MYO1B, NEDD4L, NUCKS1, PERP, POU2F3, PTPN2, RAB12, RAN, RANBP2, RAP1A, RBM39, RBPMS, SATB1, SEMA4B, SF3B1, SLC1A1, SLC6A6, SP1, STAG1, STARD4, STK38, SYNCRIP, TBL1XR1, TCF19, TMEM106B, UBE2E3, UCK2, WWTR1

Column: msb201265-s14.xls-Nanog_Up-PMAIP1
Caption: Supplementary File S13
Genes (66): AKAP9, ARID5B, ARRDC2, ATP1B1, B4GALT5, BFSP1, CDH2, CDK9, CDKL4, CEP55, CHKA, CNNM2, DCUN1D5, DST, DYRK2, EFNB1, EHBP1, EIF4E3, ELAVL2, ELMO1, EN2, EPHB3, ETV1, FZD5, FZD7, GADD45A, GCLC, GDAP1, GNAI1, GSPT2, HM13, HS6ST2, ID2, IGFBP3, IL7, INA, INSM1, KMT5C, LCMT2, LHX2, LMO4, LRRC2, MAMDC2, MEX3A, MLLT3, MYBL1, NABP1, NCOA2, NR6A1, PDK1, PLAGL1, PPP1R16B, PPP2R5C, RAF1, RASGEF1B, RASL11B, SBK1, SEPTIN6, SH3RF1, SLC25A30, SPRY4, STIM1, TACR3, TRIM44, TXNRD1, ZNF260

Column: msb201265-s15.xlsx-S12_Oct4Down_Combined2_rmEmpty-RANGRF
Caption: Supplementary File S14
Genes (915): AAK1, AASDHPPT, ABCB8, ABCC1, ABCC5, ABCD3, ABCF2, ABCF3, ACAA2, ACAD9, ACADL, ACAT2, ACP1, ACP2, ACP3, ACSL3, ACTB, ACTN1, ACTN4, ACTR1A, ACTR2, ACVR2A, ADCK1, ADCY9, ADPRH, AEBP2, AFTPH, AGK, AGO4, AGTRAP, AHCYL1, AKAP8, ALG13, ALS2, AMOTL2, ANKMY2, ANKRD10, ANP32A, ANP32E, ANXA2, AP1S1, AP2M1, AP3B1, AP3D1, AP3M1, AP4E1, APPBP2, APPL2, ARAF, ARF1, ARF3, ARHGAP1, ARHGAP18, ARHGAP9, ARIH2, ARL6IP1, ARL8B, ARMC1, ARPC4, ARVCF, ASCC2, ASH2L, ASXL2, ATG2A, ATG2B, ATG4D, ATG7, ATP11B, ATP2B1, ATP5MC2, ATP6V0D1, ATP6V1E1, ATP6V1F, ATP6V1G1, ATPAF1, ATRX, ATXN10, ATXN2, BACH1, BAZ2A, BBX, BCAP29, BCAS2, BCAS3, BCAT1, BCL10, BCL2L1, BCL2L13, BET1, BHMT, BHMT2, BIRC6, BLOC1S5, BLOC1S6, BMPR1A, BRAF, BRD4, BRI3BP, BRWD3, BTBD1, BTF3, BTF3L4, BTRC, BUB1B, BUB3, BZW1, CAB39L, CAD, CAP1, CAPRIN1, CAPZA1, CAPZA2, CAPZB, CARM1, CASK, CBX1, CBX3, CCDC117, CCDC22, CCDC43, CCDC71, CCDC93, CCNA2, CCNC, CCNY, CD247, CD320, CD9, CDC14B, CDC23, CDC42, CDC5L, CDK12, CDK2, CDKL2, CDS1, CDS2, CDV3, CDX2, CDYL2, CEPT1, CERS6, CFAP20, CHEK1, CHERP, CHFR, CHIC2, CHKA, CHM, CHMP2B, CHMP4C, CHUK, CIAO1, CIAPIN1, CISD1, CLCN3, CLINT1, CMTM6, CNNM3, CNNM4, CNOT2, CNOT6, CNOT9, CNTF, COMMD10, COPS2, COPS3, COPS7A, COPZ1, COQ10B, COQ5, COQ9, CORO1B, CORO1C, COX11, COX7A2L, CPEB2, CRB3, CREB3, CREBZF, CREG1, CRLS1, CRTAP, CSDE1, CSE1L, CSNK1D, CSNK1E, CSNK1G1, CSNK2A2, CSRP1, CTNNAL1, CTR9, CTSB, CUL5, CXADR, CYB5R1, CYC1, CYP20A1, DAB2, DAP, DARS1, DCTD, DCTN4, DCTN6, DDX1, DDX17, DDX49, DDX56, DEDD, DENR, DERL2, DGAT2, DGUOK, DHDDS, DHODH, DHX33, DICER1, DLAT, DLC1, DNAJA1, DNAJA3, DNAJB6, DNAJC19, DNAJC2, DNAJC6, DNMT3B, DOC2A, DOCK5, DOT1L, DPF2, DPH6, DPP3, DPP4, DUSP11, DUSP6, DYNC1LI2, EBPL, EDC3, EED, EEF1B2, EEF1E1, EFNB1, EHD1, EIF2B3, EIF2B5, EIF2S2, EIF4A1, EIF4E, EIF4E2, EIF4EBP2, EIF4G1, EIF4H, EIF5A, ELAC1, ELAVL1, ELF2, ELOA, ELOC, ELP2, ELP4, EMC3, ENAH, ENO2, ENPP3, ENTPD5, EPN2, ERF, ERGIC2, ETAA1, ETF1, ETFB, ETV6, EXO1, EXTL3, EYA3, FANCL, FARSB, FASTKD2, FBXL20, FBXL5, FBXW2, FBXW8, FDX1, FKBP1A, FKBP9, FLII, FOLR1, FUBP3, FYTTD1, G3BP1, GAB1, GABARAPL2, GANAB, GAPVD1, GATA6, GATAD2A, GCA, GCLM, GDI2, GIT1, GJA1, GLOD4, GLRX3, GLS2, GMCL1, GMEB1, GMFB, GNA13, GNB1, GNL3L, GNPNAT1, GOLGA1, GOLGA7, GOLT1B, GORASP1, GORASP2, GOSR1, GOSR2, GOT2, GPC4, GPR107, GPR137B, GRHL2, GSK3B, GSPT1, GSR, GTF3C2, GUF1, H1-2, H1-4, HADHB, HAPLN4, HAT1, HBP1, HDAC1, HDAC3, HDGF, HDHD2, HDLBP, HECTD3, HELLS, HELZ, HERC4, HEXA, HIRA, HLTF, HMGA2, HMGB1, HNRNPC, HOMER3, HSD17B4, HSPA4, HSPE1, HUS1, HUWE1, IDH1, IDH2, IDS, IFRD2, IGF2BP1, IGF2R, IKBKG, IKZF5, IL17RD, ING5, INPP5D, INSIG2, IQGAP1, IQGAP3, IRAK1, ISOC1, ITCH, ITGB1, ITGB1BP1, ITSN1, ITSN2, JARID2, JTB, KCMF1, KCTD10, KDELR2, KIF16B, KIFAP3, KLF2, KLF9, KLHDC2, KPNA6, KPNB1, LACTB2, LANCL1, LARP4, LARS1, LASP1, LATS2, LDLR, LEPROTL1, LGALS8, LGTN, LIG3, LIN7C, LMO3, LMTK2, LNPEP, LRR1, LRRFIP2, LSM12, LUC7L, LYN, LYPLA1, M6PR, MAEA, MAGI1, MAP2K7, MAP3K7, MAP4K4, MAPRE1, MBOAT1, MBTPS1, MCM10, MCUR1, MED1, MED13, MED17, MED19, MED22, MEF2D, MEN1, METAP1, MFN1, MIER1, MITD1, MOB1B, MOB4, MPP1, MREG, MRPL17, MRPL19, MRPL3, MRPL30, MRPS2, MRPS23, MRPS25, MRTFA, MSMO1, MTCH2, MTDH, MTF2, MTMR6, MTSS1, MYCBP, MYH9, MYO1C, MYSM1, NADK, NAGK, NAPG, NCK2, NCOA3, NDFIP1, NDRG3, NECAP1, NEDD1, NEDD4L, NEK1, NEK3, NF2, NFATC2IP, NFYA, NICN1, NID1, NIPA2, NKRF, NOL9, NOLC1, NPLOC4, NPM1, NRAS, NRF1, NSMCE3, NSUN4, NUDCD1, NUDT16L1, NUDT3, NUDT4, NUFIP2, NUMA1, NUP188, NUP210, NUP50, NUP58, NUTF2, OCLN, OGA, OSBPL6, OSBPL8, OSGEPL1, OTUB1, OTUD5, OXCT1, PABPC1, PAFAH1B2, PAK4, PALB2, PAN3, PARD3, PCBP1, PCK1, PCMTD1, PCMTD2, PCNP, PDCD6, PDHA1, PDHX, PDSS1, PDXK, PELI2, PELO, PERP, PEX19, PEX7, PFDN2, PFKFB2, PGAM1, PGGT1B, PHB1, PHIP, PIGN, PIGT, PIGU, PIP4P1, PIP4P2, PISD, PITPNB, PITPNC1, PKNOX1, PLAA, PLAC9, PLD3, PLEKHF2, PLK4, PLP2, PNPLA6, POLG, POLR1H, POLR3K, POMGNT1, PON2, POU5F1, PPIB, PPIL1, PPM1A, PPM1K, PPM1L, PPP1CC, PPP1R12A, PPP2R1A, PPP6C, PPT2, PRC1, PRDX6, PREB, PREPL, PRIM1, PRKAA2, PRKACB, PRKCZ, PRP4K, PRRC2A, PSAP, PSEN1, PSMA5, PSMC6, PSMD10, PSMD11, PSRC1, PTBP1, PTBP3, PTDSS1, PTEN, PTGES3, PTP4A2, PTPA, PTPN13, PTPN9, PUM1, PUM2, QSOX2, QTRT2, RAB11B, RAB11FIP1, RAB14, RAB18, RAB29, RAB3IP, RAB5B, RAB5C, RAB8A, RABEP1, RABGAP1, RAC1, RACGAP1, RAD23A, RAD23B, RAN, RAP1A, RARG, RASSF8, RB1CC1, RBBP4, RBBP9, RBM14, RBM26, RBM39, RBM5, RBM7, RBMS2, RBPJ, RBPMS, RCC2, REXO2, RFC3, RFTN2, RFX1, RNF111, RNF130, RNF138, RNF41, RNF5, RNMT, RNPC3, ROCK2, RPGR, RPL29, RPL31, RPS17, RPS24, RPS6KA2, RPS6KB1, RRAGD, RREB1, RRM1, RSF1, RTN3, RTN4, RUSC1, RXRA, S100PBP, SAMD4B, SATB1, SATB2, SBNO1, SC5D, SCAMP2, SCAMP5, SCARB2, SCP2, SCRN3, SCYL3, SDHC, SEC13, SEC24B, SEC24C, SEL1L, SELENOW, SEMA4B, SENP2, SENP3, SEPHS1, SERBP1, SERF2, SET, SETD2, SETD5, SF3B3, SFMBT2, SFPQ, SGPP1, SH3BP5L, SH3GLB1, SHMT2, SHPRH, SIDT2, SIRT1, SIRT6, SLC11A2, SLC12A2, SLC12A7, SLC1A1, SLC25A16, SLC25A20, SLC25A3, SLC25A46, SLC25A53, SLC28A3, SLC30A6, SLC35A1, SLC35F2, SLC35G1, SLC37A3, SLC39A2, SLC44A1, SLC44A2, SLC6A6, SLC6A8, SLC7A6, SLK, SLTM, SMAD2, SMAD4, SMAP1, SMARCA4, SMARCAD1, SMARCC1, SMARCD1, SMC6, SMG6, SMG7, SMPDL3A, SMS, SNAP23, SNRPB, SNX2, SNX22, SNX27, SNX3, SNX30, SNX5, SON, SORD, SOS1, SP2, SPAG5, SPAG7, SPPL3, SPRED1, SPSB4, SRFBP1, SRP72, SRPRA, SRSF5, SS18, SSB, SSBP3, SSR1, SSR3, STAG1, STAG2, STAM2, STARD10, STARD4, STK24, STK4, STRN3, STX3, STX4, STX7, STX8, SUCLA2, SUCLG2, SUMO2, SYNCRIP, TAF1C, TAGLN2, TAOK1, TARDBP, TBC1D14, TBC1D31, TBX20, TBX3, TCEAL8, TCF3, TCF7L2, TEAD4, TERF1, TEX261, TFRC, THEM4, THOC2, THOC3, THRAP3, THTPA, TIAL1, TLCD4, TLNRD1, TM9SF3, TM9SF4, TMCO1, TMED10, TMED2, TMEM106B, TMEM147, TMEM167A, TMEM168, TMEM170A, TMEM33, TMEM37, TMEM38B, TMEM39A, TMEM41B, TMEM64, TMEM97, TMEM9B, TMPO, TNKS, TNPO1, TNPO2, TNRC18, TNS3, TOLLIP, TOM1L2, TOMM20, TOMM70, TOR1AIP2, TOR2A, TP53, TPD52, TPD52L2, TPM1, TPM3, TRAK2, TRAPPC3, TRAPPC4, TRIAP1, TRIB1, TRIM24, TRIM8, TRIP12, TRMT10A, TRMT11, TRUB1, TSPAN14, TSPAN3, TSR2, TTC13, TTC14, TTC3, TTYH2, TUT7, U2AF1L4, UBE2D1, UBE2D3, UBE2E1, UBE2H, UBE2L3, UBE2Q2, UBE2R2, UBE2V1, UBE2V2, UBE3C, UBFD1, UBQLN1, UEVLD, UFM1, UGCG, ULK1, UNC50, URM1, USP1, USP10, USP14, USP4, USP48, USP54, USP6NL, VAMP3, VAPA, VAT1, VAV1, VDAC1, VDAC3, VMP1, VPS11, VPS16, VPS25, VPS33A, VPS33B, VPS4B, VPS54, VRK1, WAC, WBP11, WDR48, WDR77, WNK1, WWP2, XPO7, XPR1, XYLB, YEATS4, YIPF3, YIPF4, YPEL2, YTHDF2, YWHAB, YWHAG, YWHAZ, ZBTB26, ZBTB40, ZBTB43, ZC3H12A, ZCCHC3, ZDHHC20, ZDHHC3, ZDHHC6, ZFAND1, ZFAND3, ZFP91, ZNF106, ZNF148, ZNF260, ZNHIT1, ZNRF3, ZWINT, ZXDC, ZYG11B

Column: msb201265-s15.xlsx-S12_Oct4Up_Combined2_rmEmpty-PGM2L1
Caption: Supplementary File S14
Genes (642): ABCC1, ABCF2, ACBD3, ADAMTS19, ADARB1, ADCY2, ADCY7, ADM, AEBP2, AHNAK, AIFM1, AKAP9, AKT1, ALG6, ANGEL2, ANKRD11, ANKRD13C, ANKRD44, ANKRD54, ANTXR1, AP1S3, APC, APPL1, AREG, ARFIP1, ARG2, ARHGAP26, ARHGDIA, ARHGEF3, ARID4A, ARID4B, ARID5A, ARL3, ARMC9, ASF1A, ASF1B, ATE1, ATF7IP, ATP10B, ATP1B1, ATP1B2, ATP7A, AXIN2, B3GNT2, B4GALT6, BAHD1, BAIAP2, BAMBI, BAZ2B, BBC3, BCAS1, BCL2L11, BCL7C, BCL9, BCOR, BCORL1, BEX1, BICD2, BMI1, BMP15, BNC2, BNIP2, BRD3, BRDT, BSCL2, BTAF1, BTG1, BTG2, BTK, BZW2, CABP1, CACHD1, CADM1, CALM1, CAMSAP2, CAMTA2, CAPRIN1, CARHSP1, CASP3, CBX4, CCDC69, CCND2, CCPG1, CD163, CD164, CD24, CD2BP2, CD320, CD55, CD81, CDC14A, CDC25B, CDC27, CDC42SE2, CDH2, CDH3, CDK9, CDKN1A, CDKN1C, CDO1, CEACAM1, CEBPB, CEBPZ, CENPC, CGNL1, CHD1, CHSY1, CIRBP, CITED2, CKAP5, CLSPN, CNKSR3, CNN3, CNP, COLGALT2, CPD, CPSF6, CRK, CRTC2, CS, CSDC2, CTPS2, CTR9, CTTNBP2NL, CUL3, CXCL16, CYB5B, CYB5R3, CYFIP2, DAAM1, DBT, DCC, DDIT4L, DDX31, DDX50, DENND2C, DEPDC5, DGKE, DHDH, DIDO1, DLST, DMRT3, DNPEP, DOCK1, DOCK9, DRC9, DST, DTX3L, DUSP1, DUSP10, DUSP22, DUSP7, DVL1, DYNLL2, DYRK3, DZIP3, EBAG9, EDEM1, EFNB2, EFNB3, EGR1, EHBP1, EIF4E3, EIF5A2, ELAVL2, ELF1, ELK1, ELK4, EMC6, ENC1, ENDOD1, ENSA, EPC1, EPHB3, EPS8, ERCC4, ERN1, ERRFI1, EZH1, FAAH, FADS2, FAT3, FBXO45, FBXW2, FEM1B, FGF1, FGF5, FGF7, FIP1L1, FKBP5, FMR1, FN1, FNDC4, FOSL2, FOXJ3, FOXK2, FRAT2, FSCN1, FXR2, FYCO1, FZD4, FZD5, FZD7, GABRP, GADD45A, GADD45GIP1, GAS2L1, GCC2, GCLC, GDA, GDAP1, GFPT1, GGNBP2, GINS3, GLIS2, GLIS3, GMEB2, GNAI1, GNB4, GPRASP1, GPT2, GRIPAP1, GSPT2, GTF2I, H2AJ, H2BC21, HABP4, HBEGF, HCCS, HECTD2, HELB, HERPUD2, HEXIM1, HIC2, HIF1A, HIRA, HLTF, HM13, HNF1A, HS6ST2, HSD17B11, HSD17B12, HSD17B7, HSP90B1, HSPA1L, HSPA2, HSPA5, ICA1L, ICMT, ID4, IER3, IER5, IFNG, IFT81, IGF2BP3, IGFBP3, IGFBP4, IMPA1, INA, INSIG1, INTS3, INTS6L, IRF1, ITPR2, JAK2, JAM3, JMJD6, JUN, KCNC3, KCTD6, KIF1B, KIF3C, KIF5C, KLC4, KLHDC1, KLHL12, KLHL6, KLHL8, LACTB, LAMP2, LBH, LDHB, LEF1, LENG1, LENG8, LIMA1, LIMCH1, LMAN2L, LRBA, LRIG1, LRP6, LRR1, LRRC15, LRRC45, LRRFIP1, LYSMD1, LYSMD4, MAB21L2, MACO1, MAD2L2, MAFF, MAGI1, MAN1A2, MAP2K3, MAP3K5, MAPKAPK3, MAPKBP1, MAT2B, MATR3, MBD3L2, MBD5, MBNL3, MEIS2, MEPCE, METTL3, MICU1, MID1IP1, MLLT10, MLLT3, MMP19, MNS1, MPC2, MPDZ, MRPL1, MSRB3, MTERF4, MXI1, MYBL1, MYCN, MYH9, MYNN, MYO10, MYO5B, MYOM2, NABP1, NANOS1, NCF1, NCOA2, NDRG1, NDRG4, NECTIN3, NEFL, NETO2, NEUROG2, NFAT5, NFE2L2, NFIX, NFXL1, NHERF1, NHSL1, NLRP5, NOL8, NOTCH3, NPEPPS, NPPC, NPR3, NPTX1, NPTX2, NR2F2, NR6A1, NRARP, NRIP3, OAT, OGA, OGT, ORC1, ORC2, OXNAD1, P3H1, PACSIN2, PARP9, PBX3, PCDH8, PCGF6, PCYT1B, PDCD4, PDCL, PDE3B, PDGFRL, PDK1, PDS5B, PDXDC1, PDZD2, PELI1, PGRMC1, PHF20, PHF21A, PHLDA1, PIGN, PIK3IP1, PIK3R1, PIK3R3, PISD, PKD2, PKM, PKP4, PLCB1, PLEKHA1, PLEKHA3, PLK2, PLS3, PMAIP1, PNN, PNRC1, POFUT4, POLE4, POLR3E, POU2AF1, POU4F1, PPM1D, PPP1R12C, PPP1R16B, PPP3CB, PPP4R3A, PPTC7, PRCP, PREP, PRICKLE1, PRKCD, PRMT6, PROCR, PRR18, PSIP1, PSMD9, PTGER3, PTK2, PTMS, PTPN12, PTPN4, PTPRG, PTTG1, PXN, QDPR, RAB19, RAB27A, RAB30, RAB34, RAB3IL1, RAB43, RAB6A, RABGEF1, RAD17, RAI14, RALBP1, RAMP3, RAP2A, RAPGEF5, RAPGEF6, RASL11A, RASL11B, RASSF3, RB1, RBBP6, RBM12B, RBM18, RBM39, RBMX, RBSN, RCAN3, RCN2, RELL1, RFX2, RGS16, RGS2, RHBDL3, RHOBTB1, RHOBTB2, RIC3, RIPK4, RND1, RNF103, RNF141, RNF170, RNF20, RNF6, RNF8, RNGTT, ROBO1, RPGRIP1, RPP14, RPS6KA6, RRM2B, RSPRY1, RUNX1T1, RWDD2A, RWDD4, SAP30, SAXO6, SBNO1, SCAMP1, SCP2, SCYL2, SDC1, SDHD, SEC63, SEMA7A, SERF2, SERPINE2, SERPINI1, SERTAD1, SESN1, SESN2, SESN3, SETD5, SGPL1, SGSH, SGTB, SH3KBP1, SHPRH, SIAH2, SKAP2, SKI, SKP2, SLAIN1, SLC10A6, SLC12A6, SLC16A13, SLC16A14, SLC20A2, SLC25A28, SLC25A30, SLC25A33, SLC25A38, SLC25A42, SLC26A1, SLC26A3, SLC2A1, SLC43A2, SLC4A7, SLC52A1, SLC5A3, SLC6A9, SLC9A1, SLCO5A1, SLK, SNAI2, SNAPC3, SNN, SNX11, SOAT1, SOCS7, SOD2, SOX11, SPAG5, SPATA21, SPIN1, SPIN2A, SPOP, SPRY4, SPTY2D1, SRPK2, SRR, STAU1, STC2, STK10, STMN1, STXBP1, STYX, SURF4, SUV39H2, SYNGR3, SYNJ2BP, SYT11, TACR3, TAF10, TAF3, TAF8, TANC2, TBC1D1, TBC1D12, TBC1D23, TCF15, TCF20, TCTA, TDRKH, TFDP2, TFG, TGIF1, TGS1, THAP11, THAP12, TIPE2, TIPRL, TLCD5, TMCC3, TMEM158, TMEM161A, TMSB4X, TNFRSF12A, TNFRSF13C, TNFRSF19, TNPO3, TNRC6C, TOMM34, TPBG, TPP2, TPR, TPST1, TRIB3, TRIM25, TRIM41, TRIM44, TRPM3, TSC22D3, TSC22D4, TSLP, TSPAN33, TUBA1A, TUBA4A, TUBB, TUFM, TWNK, UBE2A, UBFD1, UBN1, UCHL1, UGDH, UIMC1, UNC13C, UNC5B, UPK1A, USP19, USP32, USP9X, UTP15, VASN, VGF, WAS, WDR44, WIPF1, XPO7, YBX2, ZC3H13, ZDHHC20, ZFAND5, ZFP36, ZFP36L1, ZFP36L2, ZIC2, ZKSCAN1, ZMYND11, ZSWIM5

Column: msb201265-s15.xlsx-S12_Sall4Down_Combined2_rmEmpty-HSPA4
Caption: Supplementary File S14
Genes (321): ABCC5, ABCF2, ABI2, ACADL, ACOT8, ACP1, ACTB, ACTG1, ACTL6A, ACTN4, ADAM17, ADCK1, ADCY9, AGO4, AHCY, AIFM1, ALG5, ALS2, AMOTL2, ANKRD13A, ANXA2, AP1S1, AP2M1, AP3M1, API5, APPBP2, ARAF, ARF1, ARHGAP9, ARIH2, ARL6IP1, ARPC4, ARVCF, ASCC2, ASH2L, ATG2A, ATG4C, ATXN2, BAX, BCAS2, BHMT2, BTRC, CCDC127, CCDC43, CCDC93, CCN2, CCPG1, CCT4, CD9, CDC5L, CDIPT, CDS2, CDX2, CFDP1, CHCHD5, CHKA, CHMP4C, CHMP7, COPG1, COPS2, CORO1B, CORO1C, CPNE8, CSRP1, CTBP1, CWF19L1, CXADR, CYC1, CYCS, CYP20A1, DAB2, DAP, DCTN6, DDX17, DEPTOR, DGAT2, DIABLO, DNMT3B, DNPEP, EEF1B2, EHD1, EIF4H, ENO2, ENTPD3, EXTL3, FAS, FBXL20, FBXO6, FDX1, FGD1, FUBP3, G3BP1, GABARAPL2, GABRP, GATA6, GCNT1, GGA2, GJA1, GLRX3, GMFB, GMPS, GOLPH3L, GOSR2, GPR137B, GRHL2, GSPT1, H1-4, H2BC21, HADHB, HAPLN4, HDDC3, HDGFL2, HDLBP, HK2, HMGA2, HSD17B4, HUWE1, IDS, IGF2BP1, ING5, INSIG2, IRGQ, JADE1, JAKMIP1, JARID2, KDELR2, KIFAP3, KPNB1, KRR1, LATS2, LDB1, LDLR, LGALS8, LIG3, LMO7, LOXL3, LRCH4, MAP2K7, MATR3, MCM10, MED17, MRAS, MRPL17, MRPL19, MRPL52, MRPS2, MRPS25, MRTFA, MSH2, MSMO1, MTCH2, MTF2, MTRR, MYH10, MYO1C, MYSM1, NAGK, NASP, NCK2, NDRG3, NDUFA3, NEDD4L, NFATC2IP, NID1, NMT1, NPM1, NRF1, NUDT16L1, OSBPL6, OSGEPL1, OVOL1, PARP1, PARVB, PDGFA, PDHA1, PDLIM3, PDXK, PEF1, PELO, PERP, PFKFB2, PFKFB3, PGRMC1, PIGT, PITPNB, PITPNC1, PLAA, PLAC9, PNPLA6, POLD3, PORCN, POU5F1, PPFIBP2, PPIB, PPIL3, PPM1A, PPP1R14A, PRC1, PRDX6, PREB, PREPL, PRIM1, PRP4K, PRRC2A, PSEN1, PSRC1, PTBP1, PTBP3, PTPA, PTPN13, QDPR, R3HDM2, RAB11FIP1, RAB18, RAB5B, RABIF, RABL3, RACGAP1, RAD23A, RAD23B, RAN, RBM14, RBM39, RBPJ, RCC2, RECQL, RIMS3, RNF7, RPA1, RPS17, RPS24, RPS3, RREB1, RSF1, RSRC2, RUVBL2, RXRA, SAP18, SATB1, SCARB2, SCP2, SDHC, SELENOW, SERINC1, SFRP1, SGIP1, SHMT2, SLC11A2, SLC12A7, SLC1A1, SLC25A36, SLC30A1, SLC35F2, SLC35G1, SLC44A1, SLC4A11, SLC6A6, SLC6A8, SMARCA4, SMARCC2, SNX30, SNX5, SNX6, SPSB4, STARD10, STARD4, STK16, STK4, STRN3, STX7, STX8, SULT1A1, TAF10, TAF12, TAF1C, TAOK1, TARDBP, TBC1D31, TBX20, TBX3, TEAD4, TERF1, TFRC, TLCD4, TLN1, TMED10, TMEM38B, TMSB10, TNPO2, TNPO3, TOP1, TPD52, TPM4, TPP2, TRIM39, TRIM8, TSR2, TTC13, TTC14, TUBGCP3, UBE2L3, ULK1, USP48, VDAC1, VDAC3, VPS33A, VPS33B, WAC, WASHC3, WDR13, WIPI2, XPO7, YIPF3, YWHAB, ZCCHC3, ZDHHC3, ZFAND1, ZNF106, ZNF260, ZNHIT1, ZYX

Column: msb201265-s15.xlsx-S12_Sall4Up_Combined2_rmEmpty-HSPA2
Caption: Supplementary File S14
Genes (263): ABL2, ABTB2, ABTB3, ADM, ADPRH, AHCTF1, AKT1, ANGEL2, ANKRD11, ANKRD13C, ANKRD44, ANKRD52, ANKRD54, APAF1, ARF4, ARF6, ARHGDIA, ARID2, ARID4B, ATE1, ATP1B2, ATP7A, ATRNL1, AXIN1, B3GNT2, B4GALT6, BAMBI, BBC3, BCL2L11, BICD2, BMI1, BMPR2, CAMTA2, CAPN7, CARHSP1, CBFA2T2, CBX2, CCDC69, CCNI, CDC37L1, CDC42SE2, CDKL4, CDR2, CEACAM1, CETN2, CFAP36, CHCHD3, CHD1, CHSY1, CHUK, CLCN3, CPSF6, CRK, CROT, CTDSP2, CTSA, CTTNBP2NL, CUL3, CYB5B, DAAM1, DDHD1, DDIT4, DDIT4L, DIDO1, DNAJC1, DR1, DST, DUSP16, DUSP7, DYNLL2, DYRK3, EBAG9, EDEM1, EFNB2, EFNB3, EIF4E3, EIF4EBP2, EIF5B, ELAVL2, ELF1, EML4, ENC1, ENY2, EPS8, ERN1, ETAA1, EXTL3, EZH1, FBXO21, FBXW2, FEM1B, FEM1C, FGF4, FGF7, FOXJ3, FOXK2, FOXO1, FRAT2, FRS2, FUNDC1, FYCO1, FZD4, FZD7, GALNT2, GCLC, GCNT2, GDAP1, GINS3, GIT2, GLI3, GLIS3, GNAI1, GNAQ, GNG12, GPT2, GRINA, GRK2, GTF2I, HACD3, HEXIM1, HIC1, HIC2, HNRNPR, IFNAR1, IFT81, IGF2BP3, JAK2, KIF1B, KLF17, KLHDC1, KLHDC2, KLHL8, KPNA6, LDHB, LIMD1, LRBA, LRRC15, LRRFIP1, MACROD2, MAMDC2, MANEA, MBD5, MED13, MFAP3, MINPP1, MLLT3, MMP19, MON1B, NCOA2, NECTIN3, NEO1, NFE2L2, NPEPPS, NR2F2, NR6A1, OOSP1, PACSIN2, PANX1, PARD3, PBX3, PCDH1, PDGFRL, PDK1, PHC2, PHF7, PHLDA2, PIGU, PIK3R1, PIK3R3, PKD2L2, PKP4, PPP1R16B, PPP3CB, PRKCD, PRMT2, PRR18, PTK2, PTPN9, RAB19, RAB22A, RAB8B, RABGEF1, RAD17, RAPGEF5, RASA2, RASGEF1B, RBBP6, RBM12, RHOBTB2, RHOV, RHPN2, RIC8B, RIPK4, RNF103, RNF19A, ROBO1, RRAGC, RREB1, RSPRY1, RTN2, RUNDC3A, RWDD2A, RYK, SAP30, SAXO6, SCAMP1, SCYL2, SDC1, SESN1, SESN2, SESN3, SH3KBP1, SIAH2, SKAP2, SLAIN1, SLC10A6, SLC25A33, SLC2A1, SLC2A3, SLC37A3, SLC43A2, SNAPC3, SOAT1, SOCS7, SP3, SP6, SPIN1, SQLE, ST6GAL1, STK10, SUV39H2, SYVN1, TACR3, TAF4, TAF8, TBC1D23, TBL1X, TCL1A, TDRKH, TESK2, TFDP2, TGDS, TGS1, THAP11, TMCC3, TMEM129, TMEM164, TMIGD1, TPM3, TUBB, TWF2, UBE2A, UBE2R2, UBFD1, UBP1, UNC50, USP29, YBX2, ZDHHC6, ZFAND5, ZFP36L2, ZFYVE27, ZMYND11

Column: msb201265-s15.xlsx-S12_NanogDown_Combined2_rmEmpty-SLC6A6
Caption: Supplementary File S14
Genes (133): ACP3, AEBP2, AGO4, ALG13, ANXA7, APPBP2, ARHGAP12, ARHGAP18, ARMC8, ASCC2, ATP2B1, ATXN3, BET1, BTRC, BZW1, CCDC43, CCT4, CDYL2, CHM, CHMP4B, CHMP4C, CNN3, CNOT6, CREB1, CRLS1, CUL3, CUL5, CYP20A1, DGUOK, DMD, DNMT3A, DNMT3B, DUSP11, EIF4E, EIF4H, ELOC, ENAH, ERC1, ETV6, FYTTD1, FZD3, GAS2L3, GIT2, GNAS, GPR137B, GSK3B, GSPT1, GTF2E1, HNRNPC, HSPA4, IDH1, IQGAP3, LETMD1, LRIG2, MEMO1, MLLT10, MOB4, MTSS1, MYO1B, NDC1, NEDD4L, NID1, NKAP, NPAT, PAFAH1B2, PARVB, PERP, PIGN, PKNOX1, PLD3, POU2F3, PSMC6, PTPN2, PTPN22, RACGAP1, RAD23B, RAN, RANBP2, RAP1A, RASGRP2, RBM39, RBPMS, RHBDD1, RIOK3, RPS3, RREB1, RSF1, RWDD4, SATB1, SCARB2, SEMA4B, SERBP1, SF3B1, SLC12A7, SLC1A1, SLC44A1, SLC7A2, SMC6, SNX5, SP1, STAG1, STAG2, STARD4, STK24, STK38, SUCLG2, SUDS3, SUGT1, SYNCRIP, TBX3, TLCD4, TMEM106B, TMEM164, TMEM33, TMEM41B, TMEM64, TMPO, TUFM, UBE2E3, UBE2L3, UBE2U, UBE2V2, UBR2, UQCC1, VPS33B, WDR37, WIPF1, WWTR1, XPO1, YWHAB, YWHAE, YY1, ZNF106

Column: msb201265-s15.xlsx-S12_NanogUp_Combined2_rmEmpty-HSPA2
Caption: Supplementary File S14
Genes (195): ACSL1, ADM, AKAP9, ALYREF, ARF4, ARG2, ARID5A, ARID5B, ARMC9, ARRDC2, ASPH, ATP1B1, B4GALT5, CABP1, CARHSP1, CBLN1, CBX4, CCDC88A, CD163, CD81, CDC14A, CDH2, CDK9, CDKL4, CDKN1A, CDO1, CEP41, CETN2, CHKA, CHSY1, CLTA, CLVS2, CNKSR3, CREM, CYFIP2, DAZL, DCBLD2, DCUN1D5, DEPDC5, DNAJC18, DST, DUSP9, DYRK2, EFNB1, EHBP1, EIF4E3, ELAVL2, ELMO1, EMID1, EMILIN2, EN2, EPHB3, EVL, FNDC3A, FOSL2, FOXM1, FZD4, FZD5, FZD7, GADD45A, GCC1, GCLC, GDAP1, GNAI1, GRINA, GSPT2, H2BC21, HDLBP, HERPUD2, HM13, HOMEZ, HS6ST2, HSPA1L, HSPA4L, ID2, ID4, IER5, IFT81, IGFBP3, INA, INSM1, INTS6L, IQGAP2, IRAK1BP1, ITGAE, JADE2, JAG1, KBTBD7, KCNJ14, LAMP2, LBH, LHX2, LIMD1, LMNA, LRRC2, MACROD2, MAMDC2, MAPK9, MBD5, MEPCE, MINPP1, MLLT11, MLLT3, MMAB, MNS1, MPL, MYBL1, NABP1, NARF, NCF1, NCOA2, NHERF1, NLRP6, NPTX1, NPTX2, NR6A1, NRARP, NRIP3, NSUN7, NT5DC2, OAT, OOSP2, OSGIN2, PDE3A, PDK1, PHC2, PIAS3, PIK3R1, PIK3R3, PLK2, PMAIP1, PNRC1, PPP1R16B, PPP1R3C, PPP2R5C, PPP3CB, PRKCD, PRMT6, PSMF1, PTBP2, PTER, PTTG1, RAB19, RAF1, RAP2A, RASGEF1B, RASL11B, RASSF4, RBM15, RHBDD2, RIPK4, RND1, RNF103, RNF128, RSPRY1, RUNX1T1, SBK1, SCLT1, SEPHS2, SERINC3, SERPINI1, SH3RF1, SHROOM2, SLC19A2, SLC25A30, SLC25A35, SLC26A1, SLC31A1, SLC35A5, SP4, SPRY4, STIM1, SYNJ2BP, TACR3, TAGAP, TDRKH, TEX12, TGFB2, TMED5, TMEM129, TOLLIP, TOR1AIP2, TRIM44, TSLP, TTC14, TTN, TWF2, TYW2, UBE2D1, UBE2T, UBFD1, VPS29, WAS, ZNF260, ZXDC
